Paper: PMC7925531
Gene lists read by software from the paper's tables and supplementary files (Rummagene). Names were converted to human gene symbols, whatever the organism studied; row order is not kept.

Column: 41598_2021_83552_MOESM2_ESM.xlsx-Table_S4-official_symbol
Caption: Supplementary Information 2
Genes (163): MTOR, NOX4, APOE, EPOR, GH1, NOS3, CP, CFH, NXNL1, C2, ADIPOQ, LCN2, WNT11, NRP1, CFB, PSIP1, STAT3, BDNF, TNF, NTRK1, AGTR1, GDNF, IGFBP3, LPL, COL18A1, PRL, EFEMP1, PDGFA, PGF, IL17A, GP1BA, SIX6, HSPA4, WNT2B, VEGFA, ARMS2, ANGPTL4, TBX5, TXN, DOCK3, STEAP4, SST, LRP5, CRYAA, TLR4, ROCK1, NTRK3, CCL2, NGF, ANXA2, KERA, ADAM9, WNT4, WNT10B, LIPC, CRYAB, NFE2L2, CLU, PDGFRA, KDR, ADAM17, ADRB2, CSF2, TLR2, CXCL10, CD40, IGF1R, SPP1, ROCK2, TSPAN12, PPEF2, FGFR1, EPO, SOD1, HMOX1, IL6, WNT3, TGFB1, NF1, BSG, TNFRSF12A, TF, BEX3, LEP, PPARGC1A, SOD2, IGF1, SERPINF1, SIRT1, NFKB1, PRKAA1, VEGFB, ADRB1, PTGS2, ADAM8, VGF, FLT1, C14orf39, IHH, NTF4, PDGFB, SEMA3E, GFRA3, EGFR, FGF21, VEGFC, WNT6, GFRA1, EPAS1, TEK, HIF1A, FAIM2, SLIT2, WNT16, GFRA2, SLC2A1, CCN2, TIMP3, NTN1, IGFBP1, IL10, MT3, CD34, SOX17, CALM1, FGF9, IL1B, FGF2, NTF3, IGFBP5, ADRB3, EDN1, PGR, ANGPT2, LIF, SOD3, CD36, NTRK2, ADAM10, CCL4, HYOU1, CCL3, NDP, HGF, TWIST1, ADCYAP1R1, C3, HTRA1, CNTF, EDN2, GREM1, CNTFR, ANGPT1, ADM, ARTN, FZD4, CXCL12, NOS2, PDGFRB, NGFR, CETP, WNT10A, TGFA

Column: 41598_2021_83552_MOESM2_ESM.xlsx-Table_S5-official_symbol
Caption: Supplementary Information 2
Genes (99): NAMPT, PTPN1, FAS, DCN, IL6ST, DOK2, THBS1, SERPING1, STC1, FPR2, SLC2A3, CX3CL1, COL4A1, ARHGAP24, HNRNPC, MGP, IL17RA, MCF2L, MET, IGF2, VSIG4, LIFR, IL1R1, FABP4, AGTR2, CCR1, MMP3, PRLR, CDH5, GRB10, IGFBP4, MMP2, LY96, MMP1, FZD1, IL6R, ADCYAP1, ADAMTS1, CXCL8, APOC2, PAPPA, TNFAIP6, EDNRB, COL15A1, COL3A1, PFKFB3, SDC1, NRP2, SHC2, CTSL, INHBA, SEMA3A, EDNRA, GPX3, IGFBP7, SPARC, SHC1, CD93, FLT4, COL1A2, BGN, NOSTRIN, CXCL3, FN1, HBEGF, CAV1, SFRP2, PAPPA2, SFRP4, ESM1, GATA4, VWF, G0S2, GJA4, CXCL2, GUCY1B1, ANGPT4, GPC1, PPIB, SERPINE1, CCL20, SDC2, ADGRF5, EHD4, CFI, FGFR2, F13A1, BCL2A1, GIPC1, SELE, ETS2, IL10RA, PLAT, A2M, CD14, CCN1, CDH11, CSF2RA, NCAM1

Column: 41598_2021_Article_83552.nxml--Official_symbol
Caption: the rare/low-frequency variants analysis, the most strongly associated genes by SKAT-O included RNF225, PMS1, PRMT**3**  Results of common variants analysis: the 20 most strongly associated genes in 100 non-Hispanic Caucasian preterm infants by SKAT-OSevere ROPZNF341ALG10BOR4D6KCNE1FAM198API16CSTF2TSPANXDRNASE11COG7NEDD9OBSCNPKP3MTPNTLDC1TNK2CAPN2FAT1KELZUFSP
Genes (20): CATSPER1, RHBDF2, PMS1, PIGQ, ANKRD30A, SPANXD, PPP4R1, MYO3B, ATP13A4, TBC1D32, PRMT3, PCSK6, OPA1, RNF225, FGD6, CHML, ATAD3B, TRIM36, THSD4, DNALI1

Column: 41598_2021_Article_83552.nxml--Official_Symbol
Genes (20): ALG10B, GASK1A, CSTF2T, TNK2, MEAK7, PKP3, FAT1, KEL, PI16, ZUP1, MTPN, NEDD9, OBSCN, ZNF341, RNASE11, COG7, OR4D6, KCNE1, CAPN2, SPANXD

Column: 41598_2021_83552_MOESM1_ESM.docx-2-Official_Symbol
Caption: Supplementary Information 1
Genes (19): CD36, SEMA3E, GFRA3, NOX4, NTRK2, FZD4, PDGFA, TF, CD40, FLT4, IL6ST, EGFR, ANXA2, IGFBP7, WNT16, WNT10A, WNT10B, NCAM1, NTF4
